Source: Rummagene, which extracts columns of genes from supplementary tables. Genes are given as human symbols even where the study used another organism, and not in the table's order.

Genes (7): AHR, CEBPA, GATA1, KLF12, LMO2, POU6F1, SP1
Column: v1.xml-Table_2-Transcription_Factor

Genes (6): AHR, CEBPA, GTF3A, LEF1, PLXNA2, POU6F1
Column: v1.xml-Table_3-Transcription_Factor

Genes (11): CDC5L, KLF12, MAZ, MYOG, NF1, NR6A1, SMAD4, SP1, SRF, TCF3, TEAD1
Column: v1.xml-Table_4-Transcription_Factor

Paper: PMC5500294
